Paper: PMC4996343
Source: Rummagene, which extracts columns of genes from supplementary tables. Genes are given as human symbols even where the study used another organism, and not in the table's order.

Column: mmc2.xlsx-h-m-XChr-HUMAN
Caption: < 60% of the highest value and colour-coded in an excel table (Fig. 4, **Supplementary Table 2**)  Supplementary Table 2Compilation of bi-directional genes on autosomes and X-chromosomes
Genes (80): ABCD1, AFF2, ALG13, ARMCX5, CA5B, CCNQ, CLDN2, DLG3, DMD, DNASE1L1, EOLA1, EOLA2, FGF13, FMR1, FRMPD4, G6PD, GABRA3, GPR50, GPRASP1, GYG2, HAUS7, HCFC1, HS6ST2, IDH3G, IGBP1, INTS6L, IRS4, LRCH2, MAGEA4, MAGEB17, MED14, MID1IP1, MID2, MTCP1, NDP, NHS, NHSL2, PABIR2, PABPC5, PAGE5, PHKA1, PIN4, PLS3, PLXNA3, PLXNB3, PPEF1, RAB40AL, RAP2C, RBM10, RBM3, RHOXF2B, RPL10, SLC25A5, SLC6A8, SMC1A, SPACA5, SPANXA1, SPANXN3, SPIN4, SSX5, STAG2, SUV39H1, SYP, TAB3, TAF1, TEX28, TIMM17B, TLR8, TMEM31, TMEM35A, TMLHE, TRPC5, TSR2, UBA1, UTP14A, WWC3, XIAP, ZFX, ZNF630, ZNF81
